Paper: PMC4352939
Gene lists read by software from the paper's tables and supplementary files (Rummagene). Names were converted to human gene symbols, whatever the organism studied; row order is not kept.

Column: JDD2015-826981.nxml--Formulation_code
Caption: models in order to find out the n-value, which describes the drug release mechanism (**Table 4**)  Effect of various kinetic models on drug releaseZero-Ordern-valuesF1F2F3F4F5F6F7F8F9F10F11F12
Genes (10): ATP5PF F10 F11 F12 F2 F3 F5 F7 F8 F9
